Paper: PMC4177872
Source: Rummagene, which extracts columns of genes from supplementary tables. Genes are given as human symbols even where the study used another organism, and not in the table's order.

Column: pone.0107897.pdf-1-Unnamed_1
Genes (8): RBBP7 CDKN1A PLK2 PCNA CPNE3 MYC TRAK1 ACTA2
